Gene lists read by software from the paper's tables and supplementary files (Rummagene). Names were converted to human gene symbols, whatever the organism studied; row order is not kept.

Genes (57): KIR2DL4, STAT3, CD8A, CD3D, CCL2, TBX21, NCR3, CSF1R, HAVCR2, STAT5B, FOXP3, TGFB1, TMEM119, CTLA4, STAT4, BCL6, IRF5, KIR3DL2, P2RY12, AIF1, KLRK1, LAG3, CEACAM8, CD68, GATA3, CD79A, STAT6, NRP1, CD19, STAT1, MS4A4A, CCR7, HLA-DPA1, CCR8, STAT5A, NCR2, CD3E, KIR3DL3, IL10, IFNG, CD1C, IL17A, KIR3DL1, KIR2DS4, IL21, CD86, CD2, TNF, NCR1, CX3CR1, CD8B, VSIG4, HLA-DRA, KIR2DL1, CD163, KIR2DL3, IL13
Column: sj-docx-1-onc-10.1177_11795549211068804.docx-10-Gene_Marker
Caption: sj-docx-1-onc-10.1177_11795549211068804 – Supplemental material for PIK3CA Mutations in Diffuse Gliomas: An Update on Molecular Stratification, Prognosis, Recurrence, and Aggressiveness  Click here for additional data file

Paper: PMC8743979
